Paper: PMC3775610
Source: Rummagene, which extracts columns of genes from supplementary tables. Genes are given as human symbols even where the study used another organism, and not in the table's order.

Column: v1.xml-Table_1-Study_and_gene
Genes (12): FKBP5, CYP2C19, PDE11A, SLC6A4, CYP3A5, CYP2D6, PDE1A, BDNF, CYP3A4, HTR2A, ABCB1, GRIK4
